Gene lists read by software from the paper's tables and supplementary files (Rummagene). Names were converted to human gene symbols, whatever the organism studied; row order is not kept.

Genes (1697): WWP2 CCL22 LRRFIP1 CLEC12A CDC27 TNFRSF17 LRIG3 FGF2 CD200R1 MEGF11 INSL5 MMP12 FAM3C GYS1 C1QTNF5 STX8 CD22 ASRGL1 ADAMTS13 TRIM21 KIRREL2 RABGAP1L APP C5 RBP5 TPK1 DNAJA4 SDC1 LGALS8 IL17RB LHB FCRL3 CD59 SERPINA12 THY1 C6orf58 LRRC38 VCPKMT UROS GRIK2 NTRK2 MYDGF CCN2 DSG4 CD38 VEGFA DKK1 TNFSF8 CST5 SMPDL3A FAP CD40 CLEC1A AOC3 CRYGD CRYZL1 XG OCLN SERPINA7 HSPG2 SLAMF6 NBL1 RAB33A FOLH1 POMC THBS4 KLK15 CEP20 PLAUR SV2A IGSF3 ADAM8 FGA CCN1 CD5 HS3ST3B1 DHRS4L2 MILR1 FBLN2 ADGRE1 NECTIN2 CTSZ SCN4B TMED8 PLA2G10 LY75 PLA2G7 CEACAM20 CNTN5 CCL13 TXNDC9 SLITRK1 ACADSB LRP1 SHH CHCHD10 DDAH1 MSRA CA12 SCAMP3 CCL20 BMP10 FRZB DOC2B IL12B CD5L ADAMTSL4 RGMA EIF5 TXNDC5 AK1 KLRK1 PARD3 HSPA2 FAM20A MANSC4 MYOM3 GRAP2 PLIN3 DNAJB1 MYBPC2 GLO1 MAPK13 PROCR IGF1R AMN TIPE2 CLEC4D FCN2 CANT1 DLL1 STX16 LGALS9 CALCOCO2 FABP9 ATXN10 SUMF2 XPNPEP2 IFNGR2 SCARB2 LACTB2 TTR ENTPD6 GLA TNFSF13B ANXA1 UBE2L6 RSPO3 FABP4 PROS1 MAP2 APOD TLR4 TEK CGREF1 ANXA11 DDI2 HEPH SCG3 KLK10 RNF43 SNX15 SGSH SPINK8 HMOX1 DNAJB6 ANXA10 TGM2 SULT2A1 ERN1 CDCP1 KHK CELA2A PLSCR3 B3GNT7 RELT VSTM1 WASHC3 LGALS3BP LAMP3 SRP14 TRIM25 CD69 CTSD AMY2B LRTM2 F2 CXCL12 PSME1 GMPR2 VSIG4 DUSP29 CWC15 ANKMY2 SPTLC1 SOD1 CD40LG CA13 SHPK IL17C STXBP1 AGRP MUC13 DBI CKAP4 PDGFRA BAMBI THTPA CST7 CELA3A MMUT PLXDC2 MINDY1 PKLR TALDO1 DAPK2 PHLDB1 GCHFR IMMT MVK TGFBR3 MEGF10 VAV3 TNFAIP8 CRELD1 B4GAT1 PTPRN2 BTD C1QTNF1 DNPEP CASP1 PAPPA LILRB2 CDHR5 REN HDGF ARHGAP25 FUOM GRHPR CD74 ELAC1 LILRB5 SUGP1 HADH MCFD2 CDH1 PGLYRP4 FAS RP2 GIP BCR ART5 PRR4 CCL18 BCHE TNFRSF10B TBCA FGF5 PCDH12 LEFTY2 SLURP1 KLK13 PTPRM DRAXIN CDH3 MFGE8 MTUS1 EFHD1 PPM1F KIT CDHR1 HSDL2 CD83 CD48 ACOT13 LEP CXCL13 PEAR1 REG1A PTH1R CD209 PODXL PRELP MIA SIRPA PER3 IGF2R DOK2 LILRB1 ADAM23 SLITRK2 LPCAT2 LRPAP1 CFHR5 GMFG OXCT1 CYTL1 PSCA FADD ECHDC3 NUMB QPCT EDIL3 IGSF9 WFDC12 IMPA1 BOLA1 SERPINI2 VASN TIMD4 TNIP1 CD300LF SIGLEC10 NUDT2 ALPP PLA2G15 SH3GLB2 ATP5IF1 CCDC134 COL9A1 C1orf116 HSD17B14 TNC SPON1 C1QTNF9 SPINK4 IQGAP2 SAXO6 GPC1 PILRB GIPC3 TCL1A HBEGF PMM2 SIGLEC6 PPP1R14D SCARA5 ATRAID SUSD1 YJU2 BACH1 ELOA RARRES2 RNASE4 FN1 TFPI CETN3 ACOX1 CHCHD6 SERPINE2 CRISP3 CPM GM2A CD163 TPMT TNFSF14 CNPY4 PTGR1 VWC2L LPL PM20D1 CRACR2A CDA SERPINB5 SHMT1 TGFA CCER2 CLEC6A IL36G CA9 CD302 CXCL10 DTD1 ACYP1 PLAT SLAMF8 NBN PSAP HDDC2 CXCL9 PARK7 KAZALD1 DTYMK LGMN SORCS2 CEP170 HNMT KYAT1 SPINT2 TMPRSS15 SIGLEC5 ANGPTL2 ADAMTS16 GOLGA3 VWA1 ANGPTL1 SPESP1 LAYN LSP1 NAGPA BMP6 ULBP2 TNFRSF1B IFIT3 TIGAR IL1RN GLT8D2 CNTN3 FKBP5 ADH4 ADGRE5 GAGE2A RSPO1 PPP1R14A CD34 TGFB1 CHAD GRPEL1 TMEM132A SERPINA11 C1RL KRT5 CD101 METAP1D ST6GAL1 COQ7 GDF15 GFRA2 ZBTB17 CLEC4A ENPP2 PON1 F7 WFIKKN1 SNED1 CPA4 AAMDC AOC1 KLB EFNA1 SNCA TBCC CRELD2 AKR1B1 SPINT3 VAT1 VMO1 MMP9 NPC2 PALM LPO PARP1 NFKBIE SERPINB9 CLPS FAM13A APOA4 PENK EDDM3B SEPTIN9 BAG3 CEACAM5 COL5A1 LILRA2 PLXNB3 HJV TRIM58 SERPINC1 PDGFC WARS1 PSMD5 C4BPB NT5C3A SAT2 SHBG BCAT1 IL31RA SDHB GALNT7 ARG1 SMAD1 RBKS OSTN GBP1 ANGPT1 ESYT2 F12 ZP3 GGCT RECK TSPAN8 LBP TIMP1 ABL1 NPTXR RNASE10 SOST ATXN3 LTA4H TXNDC15 IL22RA1 SPINK2 CHMP1A LECT2 AFP PPP2R5A PPCDC UMOD CD207 NTRK3 CRISP2 PRKG1 SCLY NUCB2 LDLR CLIC5 JAM3 F9 AMPD3 HS6ST1 TIE1 IL36A REG4 TJAP1 SFTPA2 RET RRM2 MUC2 EREG AXIN1 CCN4 PADI4 TIMM10 IL18R1 CFHR2 SDCCAG8 HYAL1 LRRC37A2 CXCL14 PSTPIP2 FCRLB KLRD1 MEP1A IL17RA GSTA1 HSBP1 UBAC1 IL1R2 CNDP1 CCND2 SLAMF7 PIBF1 IL12RB1 KLK11 ARFIP1 RAB44 FOXJ3 KLK14 ZFYVE19 LRRN1 CD79B ERBB2 SRPX EDAR SYAP1 CD7 DKK4 ACY1 MITD1 CEMIP2 OSCAR GGT1 BPIFB1 GPHA2 ALDH3A1 CHLSN CASP8 RIGI UXS1 NOS1 AGR2 ENTPD5 ANGPTL7 CD36 EHD3 CSF2 APOBR DFFA CAMKK1 CBLIF RNASEH2A YES1 MAMDC2 FCAR PCDH1 PALM2AKAP2 NUDT15 PRSS22 SLMAP COL2A1 PROC CHGA RBP7 CAPG PLXNA4 RPL14 PRG2 CEACAM1 CD58 MBL2 PCDHB15 APOA2 ADAMTSL2 PRND ITGA6 CEACAM19 SLC4A1 SERPINI1 LIFR GLB1 ZBP1 CLIP2 SERPINE1 LDLRAP1 KLK4 ADGRG1 SAMD9L TCN1 TINAGL1 KIFBP PLA2G4A CRH PI16 TAFA5 ST3GAL1 FCRL6 ARHGAP45 ENDOU PCDH17 IL6R CPTP FCAMR SPOCK1 KIAA0319 APEX1 PRTN3 LXN OPHN1 SIGLEC7 GFRAL TG TMPRSS11D MAX EVI5 MDGA1 NAPRT DSG3 ARL2BP DSCAM CMC1 PDCD5 RTN4R FKBP1B F11 CLEC7A GASK1A GAS2 CD300A CD248 PAMR1 XCL1 IGSF21 CCL24 AP1G2 CD2AP TTF2 AKT3 GRN CHAC2 NIT1 PAM SMOC1 AMBP SPRED2 HGF CD274 CES3 IGSF8 PDZD2 TNFRSF1A TYRP1 CFI FETUB DSC2 AREG SPINK6 TLR1 HRG SDK2 EGFLAM NFU1 NCF2 MCEMP1 SIGLEC9 CCL16 SERPINA5 ANGPT2 POF1B CTRL INSL4 MYO9B EIF2AK2 RAB11FIP3 PRDX1 ENPP5 NAGA PON3 KCTD5 SEMA6C BID LCP1 SFTPD CA2 TNFRSF14 CR2 NAA80 FDX1 SEZ6 FCN1 MAP4K5 AMY2A NEO1 ECI2 SORT1 DDC ISM1 S100A4 HMBS HS6ST2 LAG3 NADK APCS SERPINA1 CD244 ADAM15 PXDNL CA3 TXNRD1 SEMA7A IGDCC4 PLB1 TSPYL1 CRYBB2 MAVS EIF2AK3 F11R FGFR4 RNF149 RLN2 ASGR1 SEL1L ALDH1A1 CRADD CRHBP THSD1 F13B PSMG4 ADD1 PIK3AP1 COL24A1 SDC4 CBLN4 GNPDA1 THPO EGFL7 CNTN4 NRTN CXCL6 ANXA4 SEPTIN8 C9 GOLM2 TNFSF12 HIP1R VASH1 ACP6 CSF1R CD72 GIPC2 ADGRE2 ANG NGRN NT5C TFF1 TBC1D23 TLR3 CFH IL10 HDGFL2 NEXN CST1 CREG1 TBCB FABP2 SNX9 MUC16 EBAG9 CD300C CTRB1 CD164 GPRC5C BANK1 LUZP2 ENPP7 LGALS1 APOA1 TGFBI ZPR1 C2CD2L ACRBP OMP IFNL1 INPP1 MATN2 PKD2 TGFBR2 ENSA FGL1 FAM171B PRSS8 TOR1AIP1 FGR GNLY GSTT2B CEP43 CRIP2 DKKL1 LPA SCRN1 CEBPB FBN2 CENPF CA5A SERPINF2 CXCL1 AHNAK2 FOLR1 COL15A1 AXL TCN2 PYDC1 IL4R PAFAH2 FUCA1 CD109 LYSMD3 DCTPP1 CHL1 LYPD3 NTF3 MSTN APBB1IP FCGR2A PSRC1 PCBP2 ITIH5 EPHA1 MEGF9 CTSE RABEPK MELTF DPY30 PDIA5 ADA2 PHACTR2 BPIFB2 ITGB6 IL36R C1R ERBB3 ABHD14B SH2B3 HEPACAM2 COL28A1 CCDC50 OMG PLCB2 ADGRD1 SPAG1 RNASE6 TMEM106A EGFR SHISA5 SPRR3 CD226 GHRL CPXM1 SIL1 COMT USP8 C1S FXN LAP3 GALNT2 METAP2 DNER FAM3D SPINK5 CHMP6 CLUL1 PCSK9 CES1 MERTK VSIG10L RILPL2 CTSC TNFRSF19 CHRDL1 VWF ERMAP CCN3 BSG TNFRSF9 COL4A1 OTOA CC2D1A CDKN1A ECM1 WFIKKN2 CTSF SERPINB8 SPARCL1 CLEC4M DBN1 IL5RA GHR SUOX CXADR RWDD1 AGT TNFRSF13B IFNGR1 OPTC BCL2 FKBP14 MGMT NSFL1C VNN2 CD1C DNM1 AARSD1 PSAPL1 AP3B1 TFRC ALDH5A1 AHSG ANKRD54 CCL2 ACE2 ADAMTSL5 INPP5D PDGFA SUSD4 CLEC14A GPNMB ROR1 NMNAT1 PRDX5 SERPINA4 NOMO1 KYNU ACP1 CXCL5 CACYBP SNCG CIAPIN1 LY6D B4GALT1 NPPB DCBLD2 MAD1L1 ITGAV CYB5R2 NPTX1 CCL5 SELE SEZ6L KLK12 MMP1 PIGR AHCY GPA33 SERPING1 PLAU EDA2R M6PR CPB1 TNFRSF12A HGFAC IL10RA CCL8 RRM2B OPLAH SSC4D EDN1 NHERF1 DNPH1 PBLD SERPINH1 GLRX5 CCL23 CSF3 RNASET2 KLK8 CRTAM TNFSF13 CPB2 ODAM SERPINB6 CLEC4C ACAA1 MSR1 CCL21 FOLR2 OGFR PPL ANXA5 ICAM4 RALB RASSF2 RARRES1 CCL17 BTC CEP85 LACRT CLC CALB1 CSPG4 PMS1 MSMB IL1RAP FABP3 NPPC CDNF FLT4 KEL IL16 NIT2 ROBO2 IL10RB TYMP S100G CNTNAP2 SEMA4D C1QA JPT2 RETN EFCAB14 HBZ LRIG1 DPP6 PCDH9 CRIM1 GBP2 FHIT ADAM9 PF4 FGF23 SETMAR COCH C1GALT1C1 COLEC12 FSTL3 IL13RA1 OTUD7B NPTX2 SCGB1A1 TNR BDNF APOL1 HPGDS RAD23B GIMAP7 SCT OLFM4 DCN PRSS53 ITIH1 PCSK7 CD55 NCR1 GPR15LG TMEM25 KLK3 BCL2L15 COMMD1 PLEKHO1 CAT NCAN TPPP3 ANXA2 CSF2RB CA1 GAS6 MEPE FBP1 IGFBP4 DCXR CD164L2 MFAP5 STAT2 ESAM BCAM CNTN1 HEG1 KRT19 RPE MMP7 CHI3L1 CALCOCO1 ADIPOQ SH2D1A CDH2 FCGR2B ITGA5 SLIT2 ITIH3 TNFRSF4 MPI NFATC1 CTSO FARSA CD8A PKN3 CCL19 NECTIN4 SOD2 PACS2 IDO1 CXCL11 ANGPTL4 EPHB6 DPP4 ACHE ACAN RGMB IL6ST STAB2 VEGFD ADA SF3B4 FSHB KDR VEGFB CEACAM8 TSC22D1 CFD VCAN PSG1 LRCH4 LYVE1 GSTA3 TCOF1 NUDT16 HRC TPP1 KIF1C CPPED1 REG3A FKBP4 ACP5 MAN1A2 SORBS1 HAGH DBNL FGFBP2 GRK5 CLEC5A LAT APOE PRRT3 TWF2 WFDC2 ANPEP OGN HAVCR2 LILRA6 HCLS1 SYTL4 C8B SERPINA3 ST8SIA1 ITGB5 ADAMTS15 BCAN GGH SLA2 WFDC1 TPR LAIR2 SLC39A5 DPT ING1 C2orf69 AK2 HS1BP3 PRG3 S100A13 PVR FTCD LAMA4 SNAP25 FGF21 GP1BB CGA MFAP4 BPIFA2 CASP10 SELENOP C7 CD80 ROBO4 CD14 PRSS27 GSTP1 GC FCER2 ECE1 PTGES2 ENPEP DPEP1 IGFBP7 ADAMTS4 LCN15 VCAM1 GFAP FUT1 CCL26 PCOLCE ARB2A GPR37 UROD NCAM1 AKR7L TRDMT1 CPA1 PTPRB CACNB3 BMPER TF CTRC MMP8 IGFBP3 GIT1 IL1R1 NFKB1 COL6A3 TNFSF11 PPIE PVALB GNAS HBQ1 PLA2G1B EHBP1 PEPD PILRA OXT PTPRF KLRF1 EPGN CPQ NXPH3 GPIHBP1 PIK3IP1 CCDC80 SCARF2 CEACAM21 LYPD8 PAG1 SPRY2 IL34 MPO XRCC4 SIGLEC8 CIT PLXDC1 SCGB3A1 CLEC3B BLNK PGLYRP1 EPPK1 FIS1 TGOLN2 PHYKPL TBC1D17 GFRA1 TDRKH ACE WIF1 MEP1B PAEP ITGA11 PMVK PRDX6 DCTD SCARF1 PGD NOTCH2 PLA2G2A CRYBB1 VSTM2L LZTFL1 ENO1 CD276 FCRL2 OSMR BLVRB MTSS1 EPS8L2 PINLYP ICAM3 TSPAN15 PTPRR PRTG USP28 ASAH2 FASLG RTBDN IFI30 PXN TP53I3 CD99L2 GALNT10 TNFRSF6B IDUA PDCD6 EPHA4 PEBP1 SKAP1 MPHOSPH8 RNASE3 APOH DAG1 DECR1 CTSV ADGRB3 CPVL DDT IL7R INSL3 ENO3 CLEC1B ASGR2 CST3 IL32 ARHGEF5 SWAP70 IGFBP2 CD63 FAM3B MAPK9 MDH1 TFF2 PNLIPRP2 VSIG10 TST SERPINA9 AFAP1 DNMBP ITPA NRP1 KLK7 LGALS4 CCL27 S100A11 GDNF NAGK THBD HMOX2 IGBP1 CLGN ITIH4 IRAK4 TIMP2 LONP1 PZP SFRP4 RANBP1 SLITRK6 AMOTL2 ACY3 EPO TP53 TREM2 RBPMS2 ENG PLTP SELP CELSR2 TEX101 MIF IPCEF1 FNDC1 ISLR2 ICAM5 NCS1 NT5E ECHS1 SIAE TACSTD2 DNAJB14 TIGIT GPC5 FABP1 WASF1 MCAM BST2 GART PSMG3 PDZK1 VPS4B IL19 TIMP4 TDP1 KLK6 NID1 CFP NID2 CLSTN2 NUDT5 TNFAIP2 CTSB UPB1 TNFRSF10A ACVRL1 FSTL1 CRYM SOD3 SPON2 LY9 RNASE1 VSIR IL33R YOD1 COL1A1 CD300LG ATG4A ESM1 PRKAR2A CRNN NPL MECR TREML2 TARBP2 KLK1 FOXO1 ADAM12 DBH GALNT3 CHIT1 IL15RA EGLN1 STX7 FGFBP1 TK1 FNTA CSF1 TFF3 CD6 CD300E CLEC10A FUT8 ROBO1 HAVCR1 CLEC11A CFHR4 VSIG2 PADI2 GSN CTBS NME3 SEC31A GUCA2A DSG2 GGT5 VAMP5 IDI2 ERI1 CEACAM16 SUSD2 ERP44 LAIR1 VSNL1 BRSK2 GCNT1 CD27 CA4 SCGB3A2 FES PROK1 MYOM2 LAMP2 VIT TMPRSS5 F2R CEACAM6 MINK1 CD33 FABP6 PRAP1 FCRL1 LAMB1 LYAR ASAH1 CXCL8 CPOX CARHSP1 NUB1 CDH15 GAL ITGB2 BOC AGXT BST1 KLKB1 CD177 GLRX TREH DPEP2 LY96 CR1 TRIM5 SH3BP1 CCL14 CRTAC1 SERPIND1 TNFSF10 RPA2 LATS1 MST1 CD200 ITGA2 SERPINF1 HYOU1 SPINT1 RBM17 CEP152 LEPR CES2 PTPRS FLRT2 MTIF3 MTHFD2 IL17D VGF PRSS2 RBP2 PI3 NPHS1 BAIAP2 HMCN2 NHLRC3 PCDH7 GZMH OBP2B CLSTN3 PGLYRP2 LILRA3 CILP MANF IFNLR1 KIR2DS4 SESTD1 DCC FCER1A NCAM2 S100A12 IGFBP6 MCEE CDH23 L1CAM ELN CCL3 VAMP8 AGRN MARCO CD4 CLMP CFC1 ZBTB16 REEP4 ADAMTS8 PDCD1LG2 COMP CCL25 TFPI2 PLG GALNT5 SELL MTHFSD SMPD1 WNT9A NELL1 DARS1 CHGB PPME1 GRP THBS2 TCTN3 SPINK1 PECR ADAMTS1 EFEMP1 EPHA2 BLMH MMP10 CDH6 RBP1 CALCB NMI KIR2DL2 ENPP6 P4HB SIRPB1 CD2 PDIA4 PFKFB2 BACC1 ARSA PRTFDC1 EXTL1 CASP7 FGFR2 BIRC2 POSTN ALCAM SFTPA1 SFRP1 CPA2 PRCP NAAA NHERF2 IFNAR1 ARHGEF10 IL18 ITGBL1 CA6 TGFB2 INSR IL18BP PDE5A DPP10 KRT18 FABP5 TYRO3 IGFBPL1 LTBP3 DIPK2B SEMA3F LCAT REG1B ANXA3 CSF3R RTN4IP1 CPE IST1 CCL7 A1BG SIRT2 MOCS2 VTI1A MATN3 PLXNB2 PSME2 SLC27A4 LYZL2 DKK3 CCS ERBB4 CDH5 TNFRSF21 QSOX1 INHBC GP6 HEBP1 FST SERPINB1 VEGFC PCBD1 INHBB TOP2B LTBP2 DMP1 TNFRSF8 IL2RA SMOC2 HPSE
Column: medi-104-e44693-s001.xlsx-Sheet3-Unnamed_9; medi-104-e44693-s001.xlsx-Sheet4-Supplementary_Table_4_Results_of_proteome-wide_Mendelian_randomization_between_cerebral_palsy_CP_and_plasma_proteins; medi-104-e44693-s001.xlsx-Sheet5-Unnamed_25

Genes (1699): FN1 FADD DUSP29 ECHDC3 CA9 APOD TINAGL1 CEP20 GHR KRT19 MYOM3 SUGP1 RNASE10 FIS1 NRTN ANG CTSE EFNA1 SPTLC1 MUC13 ITIH4 LGALS4 AKR7L SCLY SHMT1 IL10RA GALNT7 OPLAH JAM3 IGFBP3 PPP1R14D MSTN DCN IL27 CELSR2 WARS1 AHNAK2 LILRB2 NEO1 IL18R1 KLK1 CTSB CD83 TMED8 TNFAIP8 FARSA MAN1A2 CAMKK1 DNAJB14 CCL16 PM20D1 ESAM ST8SIA1 SEZ6 IGFBP4 NAAA GRAP2 FLRT2 TGFB2 GRIK2 KLRD1 LAMB1 CD48 ACP6 FGFBP2 GSTA3 LGALS3BP EHD3 CELA3A KLK10 BTC ADAM15 LILRB5 BTD ENPEP ING1 IL1RAP TIMP2 CPOX DNPH1 CA2 NHLRC3 ASGR1 IL1RN CLEC7A DPP10 ZFYVE19 LTBP2 SELE APOA1 IL36A CRYZL1 CCL14 IFNAR1 GSTP1 NBL1 CDC27 SERPIND1 TBC1D17 IGSF8 FGF5 VAMP5 PSMD5 CNTN1 NIT1 SCRN1 OXT COL24A1 SPINK6 SOST CRISP2 GOLM2 EBI3 HS1BP3 ADAMTSL2 AARSD1 NTF3 SFTPD SMAD1 PEPD C5 AGT FBLN2 IL2RA PARK7 HPGDS MPI FETUB ADGRG1 PSRC1 CXCL8 SERPINF1 ART5 IRAK4 CACYBP EGFL7 S100A12 KCTD5 ACADSB INPP5D GBP1 PROC ACAA1 IFNL1 OSMR KIR2DL2 RRM2B CA12 HEBP1 ARL2BP EDA2R ALPP SRPX WASF1 FGF21 PDCD5 IL34 PIK3AP1 SLITRK1 HGFAC BOC SEL1L CDCP1 PTPRM CNPY4 XCL1 TNC SERPINA4 PCBP2 BCL2L15 IL32 PENK TDRKH PPIE TSC22D1 SAT2 LONP1 ELAC1 SIAE ZBTB17 RNASE6 CFP TFF1 MEGF10 NFATC1 BDNF MAX GRN ELN DNER C1QTNF5 CIT CEACAM5 BAMBI TIMM10 PTPRF MAP2 COCH CASP1 PI16 CXCL12 CALCOCO1 SFTPA1 GPC1 MAMDC2 ENPP2 NCS1 LEFTY2 PLIN3 SERPINA9 STX8 CD5 CRIP2 S100A4 CALCB CCL7 FAS PRSS2 MARCO LGMN HSDL2 CTSZ TNFRSF21 GNPDA1 KLB GPA33 IL18 OSCAR FCGR2A VAT1 IL33R CLGN GYS1 GSTT2B PCDHB15 CD177 EPHA1 WFDC1 MERTK SPRR3 ACHE RAD23B TK1 GIMAP7 MYBPC2 PVALB NECTIN4 FCRL2 C8B PPL ADAMTS4 SFRP1 NADK CLEC3B CD207 SDHB BOLA1 ANGPTL7 PDZD2 FGFR2 SDK2 SEPTIN9 PRKAR2A ADAMTS8 NUCB2 FGFR4 CCDC134 MEPE TNFRSF10B C2CD2L HDDC2 CTSD ITGBL1 GZMH PLG YOD1 PHLDB1 SIGLEC8 ARG1 FSTL1 FABP6 AP1G2 NUDT5 BACC1 GBP2 TNFSF14 AMN HAVCR1 TNFSF11 PDGFA F7 FAM3D CILP TXNRD1 HPSE ACE TALDO1 APOBR SUSD1 NBN RBP1 BCAT1 GM2A TPK1 SPOCK1 LAMP2 MTHFSD CSF2RB PRDX6 FCN1 CEACAM1 FAM20A IL7R CD40 RNF43 SCARF2 LRRN1 DBI SDCCAG8 PLAT THY1 TMEM106A CHMP1A SYAP1 IL17D ZBP1 LDLRAP1 AMY2A CD58 CA13 MSR1 TNFSF13 GMPR2 PCDH17 VIT BIRC2 INSL3 ENO3 GLB1 LTBP3 SEC31A SMOC1 CES3 RGMB GSTA1 TNFRSF8 PECR PER3 NME3 LEP CHGA PARD3 NFKBIE PRELP L1CAM NAGK FGA SLURP1 TXNDC15 AKT3 TAFA5 SH3BP1 SUSD4 DCXR LTA4H SNED1 TACSTD2 GDNF MCEE CGA IGFBPL1 WIF1 C7 ASRGL1 CRELD1 PDCD6 BCR GGH PTPRN2 ENDOU ITGA2 HSPG2 CD74 CD27 CCL13 DKKL1 PRDX5 TNFRSF4 TYRP1 SERPINF2 PSAP EIF2AK2 TIE1 LYPD3 TNFRSF1A DSG3 PRND NAA80 DCBLD2 FABP1 STAB2 IL19 LAIR2 PCDH7 ARFIP1 TREML2 MATN2 LPO F13B HDGF COL9A1 ARHGAP45 PTPRS SHBG DDAH1 CD99L2 C1QTNF9 MEP1B AMPD3 RAB44 SERPINB5 CFI F11R DTYMK KIT CLEC4M CXADR VTI1A C1GALT1C1 SNX15 RET EREG DNAJB6 CD209 ESYT2 GCHFR S100A13 CD5L PAM ABL1 GPIHBP1 SERPINA11 ITGA11 FOLR1 UXS1 LYVE1 CREG1 PLA2G7 LHB CCER2 ZBTB16 AMY2B CCL8 SOD2 CD14 SPRED2 MST1 MTHFD2 SERPINA7 IDUA PSAPL1 APOL1 RELT B4GAT1 ARSA TPPP3 SHH CST5 ITGA6 TGM2 GGT5 PSME1 CYTL1 ADAMTSL4 BMP10 CRHBP PRTFDC1 CTRB1 VSIG10 ADAM12 F2 KYNU KLK14 ECM1 CDH23 KIR2DS4 TLR1 TXNDC5 IDI2 SERPING1 SERPINE2 BACH1 CD109 TBCC CASP7 LRRFIP1 SOD1 CBLN4 EXTL1 ADAMTSL5 CCN2 MUC16 RTBDN CLEC5A IGSF9 TNFSF12 LRRC38 PPM1F TGFA TMPRSS11D PROK1 AP3B1 FCAMR TGOLN2 LAG3 PSMG4 IL13RA1 EIF5 VCAN COL15A1 DOC2B FAM3B DDI2 ITIH3 RARRES1 LECT2 RABEPK NPPC AGXT IFNGR1 CLEC12A CD300LG ANPEP UROD ADH4 IL18BP ADAMTS15 C1QA ANGPTL2 GP6 FSTL3 SERPINB1 NPL ADGRE2 SEZ6L MFAP4 GIT1 SNCA RASSF2 TF CCL27 SF3B4 CYB5R2 BCHE SERPINE1 SERPINA12 PRTG SERPINA5 BMP6 ITGB5 CACNB3 CD7 DCTPP1 YJU2 LXN RAB33A SESTD1 CNTN3 SEMA3F NAPRT ARHGAP25 CXCL9 PCSK7 WFIKKN1 KLK12 RBPMS2 THBD FABP3 LILRA3 PALM DAPK2 CHGB PLXNB3 KLK15 TRIM21 HDGFL2 CFHR2 F12 ITIH5 M6PR HMOX2 ST6GAL1 F9 GGCT ITGA5 ANKRD54 NSFL1C FTCD ESM1 C1S TYMP KYAT1 KLK3 LY6D AREG XRCC4 DSC2 BPIFA2 SPON1 PXDNL SCGB3A2 CD55 MYO9B AK2 TRIM58 SIGLEC6 CASP8 MMP12 BAIAP2 MMP1 DMP1 TMPRSS5 KIFBP PLXNB2 MYOM2 NRP1 NGRN THSD1 APOE VSTM1 EFCAB14 CLIC5 PTPRB BAG3 PON1 CDH2 IGBP1 CXCL1 SLAMF6 AGRN TLR3 DCC PCDH9 BLMH CHLSN EDDM3B GIPC3 TMPRSS15 DBH SELENOP CCL23 ACOT13 SPON2 ADD1 SV2A HSBP1 SIGLEC10 METAP1D PDE5A PKD2 PRG2 PLA2G4A CEACAM6 APP RNASE1 TGFBR3 GP1BB AXIN1 GRK5 NMI ICAM4 CLEC1A CDH6 DLL1 PSTPIP2 PROCR RILPL2 ROBO4 CANT1 RSPO3 RABGAP1L CTRC DFFA RPA2 IL1R2 PRAP1 SRP14 GSN PCOLCE ICAM3 TPMT KAZALD1 ZPR1 PLA2G10 APOH CEACAM19 SUSD2 CLEC6A PF4 VAMP8 SPINT1 CFC1 KLK8 SPRY2 IL4R TEX101 PFKFB2 SFTPA2 DDT SCARB2 TARBP2 FCER2 LRTM2 FRZB WASHC3 TG BST1 LRCH4 PODXL GPR15LG GDF15 LILRA6 IGFBP7 PXN VWA1 OTUD7B FOLR2 KIAA0319 LILRB1 PTPRR PON3 TNFSF10 MAD1L1 IL12B GAS2 CTSV ERP44 CD63 NUDT16 OGN HMBS PRSS53 ACAN IL17RA CLEC4C PIGR PLA2G2A KRT5 CD164L2 CCL17 SLIT2 CD101 GC PALM2AKAP2 TREM2 EPO CEP152 TNFRSF12A PLTP SELP ENTPD5 GRPEL1 QPCT TNFRSF13B LGALS8 NHERF1 XG IL16 CLC OBP2B CCL20 FBN2 CCL24 ANXA1 QSOX1 SCGB3A1 ADGRE5 MIA PGLYRP4 HS3ST3B1 CEACAM8 CCS SPINT3 LPA RGMA GIPC2 CD40LG CHCHD10 SIRPB1 CEP170 NPTX2 FHIT SMOC2 SETMAR ITGB2 KLRK1 BMPER CRISP3 TIMP4 FUT1 GLA MAP4K5 PLA2G15 OPTC HJV EPS8L2 SERPINB9 OLFM4 CPM SUOX ADAMTS1 CCL19 AK1 RARRES2 TCN1 ANXA4 FAM3C CDNF BSG NPHS1 SNCG SKAP1 KDR STXBP1 PCDH12 GPC5 SCGB1A1 TST MINK1 CXCL10 CIAPIN1 ADAM8 ERBB4 NOS1 GALNT3 HGF VASH1 DPEP2 VEGFD SCARF1 LAYN MEGF9 PTH1R SPINK5 REG1B CRTAM PADI2 CTRL SIGLEC5 MMUT PRTN3 WFDC2 CLEC10A TBCB ENTPD6 IPCEF1 RPE EBAG9 PDIA4 REN HADH ECE1 AKR1B1 AOC1 NMNAT1 THPO COMP LZTFL1 ACY1 EDAR CXCL14 FCRL1 NUDT15 GPNMB LRIG1 KLRF1 RNASET2 LGALS1 PBLD PYDC1 NT5C3A FCRL3 PI3 ATXN3 APOA4 NID1 CRIM1 LAT LAIR1 PDGFRA IL10RB C6orf58 DARS1 CAT COMMD1 ALCAM RALB C1orf116 PPP1R14A AMOTL2 IL36G ANXA10 CLSTN3 VSIG2 SDC4 GRHPR MIF GOLGA3 TIGAR LYSMD3 ROR1 ADAMTS13 SMPD1 ALDH3A1 EFHD1 RPL14 CD79B LPL BLNK SSC4D DNPEP DHRS4L2 IST1 KEL CSF1R ACRBP IFIT3 FES PILRA BCL2 WFDC12 PILRB ARHGEF10 FST POF1B IFNGR2 MMP7 CTSC LY75 ASGR2 POSTN DSG4 RP2 CLEC4A LGALS9 P4HB POMC METAP2 CCND2 NUDT2 NHERF2 LIFR ATRAID DSCAM VSIR GLT8D2 CPE ACYP1 DKK3 HEPACAM2 ANXA5 CENPF NT5E CALCOCO2 TCL1A PLAUR KHK ADAM9 SH2B3 DTD1 CD200 NCAM2 B4GALT1 CLEC4D CDA GAS6 CCL3 FKBP5 TP53I3 ANGPTL4 LCP1 PPCDC HCLS1 C2orf69 PIK3IP1 COL28A1 CEP85 PLEKHO1 TNFRSF19 THTPA DNAJB1 CCL26 PSMG3 DNMBP UROS ERBB3 NPC2 MDGA1 FCRL6 FDX1 LBP COL1A1 ADAM23 GNLY FUCA1 PAMR1 MVK ISM1 BCAM NOTCH2 IGF1R CLEC1B TGFB1 SPINK4 PEBP1 ADA2 ENPP6 INHBB CLMP MMP9 VSTM2L HBEGF CASP10 AHCY CTBS AAMDC SFRP4 SPINT2 PSG1 PMS1 CDHR1 CNDP1 HS6ST1 IL6ST VAV3 GRP SORBS1 COMT PTGES2 APBB1IP FKBP4 CHCHD6 EPPK1 SIRPA MMP10 MTIF3 MECR PLB1 SEPTIN8 VEGFC CRNN LUZP2 VNN2 SCG3 CPPED1 PDIA5 TWF2 PGD MSMB GLO1 MCFD2 IL10 TCN2 A1BG PNLIPRP2 DBNL PRSS22 TNFSF8 IL5RA GIP ZP3 PDGFC TPR EGFLAM PLSCR3 PAFAH2 CRYBB2 CHAD CMC1 EIF2AK3 REG4 CCL22 ADGRE1 FUOM AFP UPB1 PLXDC2 CD2AP SLITRK6 TFPI FAP MMP8 GPR37 MAPK13 AGRP TTF2 ACOX1 HSD17B14 PRRT3 NAGPA BPIFB2 PRG3 PLCB2 TNFAIP2 SLC39A5 LY96 ANXA3 GAL SH3GLB2 TSPYL1 DPP4 PHYKPL EPGN SOD3 MSRA ENO1 TCTN3 REG3A FABP9 RNF149 FABP2 PHACTR2 CPB1 HMOX1 PRDX1 FAM13A F11 LAMA4 NELL1 RBP2 GALNT5 TNFRSF17 FCRLB LYZL2 KIRREL2 CCN1 NCAM1 MELTF CARHSP1 ITGB6 ENG OSTN CSF1 HNMT TEK GFAP DAG1 SULT2A1 GPHA2 NOMO1 VWC2L NPPB MDH1 BLVRB CST7 RBM17 CD36 SCN4B CC2D1A ACY3 CPA4 VSNL1 PPP2R5A MTUS1 IGDCC4 AXL PRSS8 CD300E AFAP1 FGFBP1 ULBP2 USP28 RETN PLA2G1B CCL21 SIRT2 DPP6 RNASEH2A KLK4 CELA2A NT5C CPVL ENSA UBAC1 EDN1 CCL2 TMEM132A FGF23 APCS KLKB1 TNFRSF9 PEAR1 REG1A FAM171B ABHD14B PPME1 SERPINA1 GALNT10 SAXO6 TNFRSF14 MFAP5 MANSC4 HSPA2 CD164 HAVCR2 CSF2 RIGI TNR CFHR4 HMCN2 ANKMY2 RTN4IP1 ASAH1 CEACAM21 IL36R ACE2 FLT4 REEP4 GART STAT2 NFU1 SUMF2 TNFRSF1B INHBC SLAMF8 NPTXR EPHB6 NECTIN2 CD200R1 SNX9 OMP CPTP SLA2 ADAMTS16 LRRC37A2 CD163 ACP1 CXCL6 TIMD4 HAGH TNIP1 GASK1A CCL18 ELOA AGR2 LPCAT2 SHISA5 DECR1 GUCA2A CHL1 VEGFB RWDD1 HIP1R SAMD9L RRM2 TFF2 CD59 KLK7 ACVRL1 COL5A1 ITPA BST2 CXCL11 ARB2A CKAP4 FGF2 STX16 WNT9A LCAT STX7 OPHN1 CRH CD22 ATG4A FABP4 GALNT2 PRSS27 PLXNA4 CEP43 ANGPT2 IDO1 GPRC5C CFHR5 CALB1 TBC1D23 XPNPEP2 FXN IFI30 AHSG IGF2R ICAM5 GNAS CPA2 IL15RA TPP1 CNTN5 HBZ EPHA2 CD274 TIMP1 TNFRSF6B IMPA1 PCBD1 PCSK9 THBS4 C1RL NAGA LY9 RNASE3 SYTL4 MCEMP1 PZP PDCD1LG2 EGFR TIPE2 FOXJ3 SLC4A1 SEMA6C OTOA EDIL3 CRYGD LAP3 TFRC IMMT CEACAM20 SEMA7A INPP1 DOK2 PARP1 CTSO SERPINC1 IGFBP2 PAPPA CD72 PROS1 NTRK2 SPESP1 CDHR5 ODAM CD33 SCT CD300A BID YES1 VASN ERI1 LDLR MILR1 DDC PIBF1 ASAH2 IL17RB NCF2 NIT2 LATS1 MINDY1 SELL PINLYP KLK6 RANBP1 FBP1 RSPO1 GFRA2 DIPK2B OGFR ITGAV PRR4 SEMA4D SNAP25 UMOD FOLH1 PRKG1 SPARCL1 ISLR2 CSF3R CD80 ERBB2 DKK1 IL31RA CDH5 TBCA HBQ1 CDKN1A CRYBB1 CD244 DPT COL4A1 TSPAN15 KLK13 CA5A TIGIT CLPS NPTX1 ERN1 GLRX5 DKK4 CD300LF PRCP CHI3L1 PSCA CD38 COL6A3 ITIH1 SPINK2 ST3GAL1 MATN3 DRAXIN CEBPB CRELD2 RLN2 HEPH SERPINH1 C4BPB ECHS1 CHIT1 DNAJA4 MBL2 RNASE4 NCR1 CD302 KLK11 PSME2 SORT1 ROBO2 KIF1C TFPI2 ROBO1 ADGRB3 C1R LAMP3 S100G CD8A CLIP2 CBLIF MOCS2 CFH B3GNT7 ATP5IF1 CETN3 RECK AMBP CRADD CD226 PGLYRP2 IL12RB1 DNM1 DPEP1 CD34 CCL25 CA4 ANXA11 FOXO1 CES1 HEG1 PACS2 CGREF1 TRIM25 TXNDC9 TOP2B NID2 NUMB CNTN4 PGLYRP1 INSL5 LYPD8 ARHGEF5 SPAG1 HYAL1 IL17C EPHA4 CES2 CD6 PAEP TYRO3 VMO1 CCDC50 UBE2L6 APEX1 SCAMP3 MUC2 COLEC12 CHMP6 CEMIP2 CA1 GCNT1 HS6ST2 TJAP1 MPHOSPH8 LSP1 CD248 EHBP1 MFGE8 FSHB SLMAP CST3 CHAC2 CLSTN2 ANGPTL1 MEGF11 EFEMP1 WWP2 CD2 DBN1 OMG TNFRSF10A CA6 AOC3 CCL5 SIGLEC7 PKN3 CLEC11A FCN2 RBKS ADA GMFG CLEC14A WFIKKN2 LRPAP1 CRACR2A ADIPOQ GAGE2A TSPAN8 HRC ALDH5A1 CD300C SH2D1A SLITRK2 CD1C COL2A1 CLUL1 TFF3 PMM2 SERPINI2 VCPKMT FASLG SERPINB6 PCDH1 CNTNAP2 NFKB1 TDP1 GFRA1 VGF NTRK3 RBP7 CCDC80 S100A11 TRDMT1 CXCL13 BCAN PTGR1 LRP1 LACRT CPQ IL1R1 CD69 GGT1 NEXN HYOU1 SORCS2 SIGLEC9 CA3 HRG SERPINA3 TMEM25 CD276 GLRX CFD MITD1 FGL1 CCN4 ERMAP LYAR VSIG4 FCAR GHRL EVI5 PDZK1 CD4 PKLR IL22RA1 KRT18 GFRAL MAVS ENPP5 VCAM1 VWF LRIG3 IGSF21 CCN3 CWC15 TLR4 TCOF1 CPA1 C9 SPINK1 LILRA2 PLXDC1 TP53 EGLN1 MTSS1 SDC1 FNTA FCGR2B SLC27A4 ECI2 SERPINI1 MAPK9 CSPG4 CPB2 MANF ANGPT1 RBP5 LCN15 LACTB2 SIL1 PAG1 FCER1A DCTD BANK1 SPINK8 CR2 CPXM1 PMVK C1QTNF1 SMPDL3A CR1 PVR SGSH COQ7 VEGFA TGFBR2 CRYM RAB11FIP3 CHRDL1 NXPH3 DPY30 NCAN MGMT CAPG ENPP7 F2R TOR1AIP1 SHPK IGFBP6 MPO SLAMF7 ATXN10 PADI4 CDH1 RTN4R MCAM FNDC1 FKBP14 CEACAM16 NUB1 CTSF OXCT1 FABP5 IGSF3 ALDH1A1 INSR CST1 DSG2 JPT2 FUT8 PLAU SWAP70 CXCL5 LEPR THBS2 IQGAP2 TGFBI TNFSF13B BRSK2 CDH3 IL6R SCARA5 ANXA2 APOA2 FGR VSIG10L ACP5 USP8 TREH TRIM5 CSF3 OCLN MEP1A BPIFB1 MYDGF ADGRD1 FKBP1B IFNLR1 CRTAC1 SERPINB8 CDH15 TTR INSL4 VPS4B
Column: medi-104-e44693-s001.xlsx-Sheet5-Unnamed_23

Genes (12): ADRA2B ADRA1A RYR1 ADRA2C GABBR2 ADRA1D NISCH GABBR1 CXCR4 IL1R1 ADRA2A ADRA1B
Column: medi-104-e44693-s001.xlsx-Sheet7-Unnamed_2

Paper: PMC12459586
